Paper: PMC12047497
Gene lists read by software from the paper's tables and supplementary files (Rummagene). Names were converted to human gene symbols, whatever the organism studied; row order is not kept.

Column: mmc2.xlsx-Sheet1-Unnamed_0
Genes (760): CSF1, TREM2, CDKN1A, EXO1, HLA-DOA, GBP2, CD40, IFNG, PSMC4, MRE11, CXCR3, SDHA, RIPK1, EZH2, GHR, VEGFA, CD79A, GUSB, PIK3CA, CD3D, EIF5AL1, NEIL1, CCL22, CXCL13, SELE, CGAS, FCN1, TLR7, THY1, ALDOA, BATF3, STAT2, GPC4, MS4A2, CCL7, FSTL3, TIE1, CD84, CEP55, PARP12, TNFRSF25, CD3G, IL24, CDC25C, FCGR2A, CX3CR1, ERO1A, HLA-DQB1, IL10RA, LDHA, LIF, LAIR1, TAPBP, BRD4, SAMSN1, CXCL14, DLL4, CXCL3, CCNO, HLA-DRB1, BLM, LYZ, PIK3R5, PSMB8, CD5, FBP1, GZMM, SIGLEC5, IL17A, LY9, TLR5, ANLN, SPP1, MICA, IFNA1, TGFB1, PCK2, TNF, SF3A1, IL22RA1, TICAM1, JAK3, IRF9, TLR2, TREM1, CD40LG, FASLG, BRD3, COL4A5, PLA2G2A, AREG, KIF2C, LAMB3, BMP2, EIF4EBP1, SNAI1, INHBA, ITGB2, ARID1A, TP53, WNT7B, CD274, PRF1, TNFSF10, BCAT1, PLOD2, GLUL, OTOA, RSAD2, CD244, CTLA4, CEACAM3, PKM, FGF18, MAP3K12, ICOS, ULBP2, CX3CL1, WNT5A, TLR1, SLAMF7, LILRA1, OASL, CTSS, CD6, LGALS9, WNT4, PRLR, FUT4, TAP2, BCL2, TGFBR2, CCL8, KIR2DL3, MAP3K8, RAD51, PDCD1LG2, SLC11A1, TLR8, FCGR2B, CXCL8, PRR5, HLA-DPB1, C1QA, ICAM5, MELK, HES1, OAS2, SIRPA, WDR76, CD163, IFI27, TNFSF13, ROR2, TPI1, ITPK1, FLT1, TNFRSF1A, HLA-DOB, ARG1, TRAF1, MAP3K5, PARP9, IDO1, TWF1, MARCO, AQP9, TNKS, TNFRSF14, ICOSLG, FGF13, PRKCA, ITGA2, FOXP3, MAGEA1, MX1, BAX, HLA-DMB, STAT3, NFIL3, CXCL6, COXFA4L2, ARNT2, MSH2, TRAT1, SMAP1, TNFRSF10B, POLD1, LAMA1, HK1, SREBF1, JAK2, RNLS, AXIN1, CCR5, TMUB2, MYCT1, CCL13, FYN, TNFRSF9, CDKN1C, TSLP, NID2, EGF, MICB, TNFRSF10D, MET, GMIP, PPARGC1B, EIF2AK2, HRAS, FGFR1, CD47, SIGLEC8, COMP, IL21R, TLK2, SFXN1, DLL1, FLNB, CSF3, MAGEA12, VEGFC, SOX11, FPR3, BID, MRPL19, TBXAS1, NBN, SIRPB2, SFRP4, RELA, RELB, BTLA, IL2RG, CD68, MAPK10, TGFB3, COL17A1, SAMD9, IL32, RELN, SH2D1A, IFIT3, PIK3CG, CCNA1, CD28, HLA-DPA1, OLFML2B, MRC1, PVR, P4HA1, IFI6, KAT2B, IRF7, SFRP1, CXCL9, IL1A, LRRC32, CCL18, LOXL2, CASP1, KRAS, TIGIT, KDR, PUM1, IL1RN, VHL, HSD11B1, ADM, UBA7, TAPBPL, CXCL2, IRF2, SGK1, SERPINA1, SOCS1, MMRN2, HDAC4, BRCA1, RORC, ITGAV, IFT70A, TBP, NGFR, APOE, NLRP3, P2RY13, IL10, CTAG1B, CD1C, IRF4, KLRD1, TCF3, POLR2A, MTOR, WNT3A, SPRY4, KIR3DL2, PRKACB, C7, STK11IP, RIPK2, PMS2, GLI1, SNCA, CLEC5A, CNTFR, GLUD1, MAGEA4, FOSL1, ID4, LTB, IKBKG, MXI1, TNFAIP3, IFI35, SERPINH1, GOT1, IHH, LILRB4, HDAC11, CD36, ICAM1, CD300A, PFKFB3, HNF1A, ENTPD1, AXL, PPARG, RIPK3, CMKLR1, PIAS4, GZMK, IL1B, PDGFA, MMP1, NKG7, ERBB2, KLRB1, FANCA, CDK6, DEFB134, PALMD, HLA-C, MYD88, RBL2, GIMAP6, SLC7A5, SHC2, IL16, IFI16, MS4A4A, ITGA4, PTPRC, STAT4, IL2, FAS, RRM2, API5, GAS1, CD79B, ZEB1, ITGAL, PDGFRB, CSF2RB, SIGLEC1, CD8B, DNAJC14, CD8A, EGR1, P4HA2, CCL19, ITGB8, IL18R1, CD7, NRDE2, ITGA6, CD86, TGFBR1, CXCL12, CD247, IFITM2, IRF3, ITGA1, CCNB1, ITGAE, PTGS2, TNFRSF18, AKT1, NECTIN2, PRKX, LILRA3, TNFRSF10C, GIMAP4, CDC20, CD4, CCND1, ATF3, GPSM3, PTGER4, IL4, HK2, ALDOC, CD19, KLRK1, NF1, ZC3H12A, CDK2, SERPINB5, MGMT, IL6, CDH5, MAML2, ANGPT2, NFKBIA, PGPEP1, BIRC5, NFKB1, IRF8, NOS2, IL2RB, C1QB, CHUK, H2AX, MMP7, TYMS, UBE2C, RASGRF1, MMP9, HELLS, CXCL11, TNFRSF17, ATM, OAS3, DNMT1, GBP1, VEGFB, MAGEC1, FCGR1A, TNFSF18, ARG2, S100A8, DTX3L, CD96, F2RL1, CD44, THBD, HLA-DRA, CCR4, TYMP, CCND2, PTPN11, SLC2A1, HDAC3, LAMC2, NRAS, DDB2, IL34, BLK, WNT2B, RPTOR, EOMES, ANGPTL4, DUSP2, S100A9, HLA-DMA, PC, CD3E, LILRB2, OAS1, HMGA1, NFAM1, CXCR4, IFNAR1, PIK3CD, ACVR1C, TNFSF13B, BCL2L1, MAGEB2, IFITM1, PTEN, THBS1, LCK, OLR1, SRP54, GNG4, GZMH, CXCL5, HLA-E, ICAM3, HIF1A, GNLY, S100A12, ESR1, CD69, ADGRE1, NT5E, SBNO2, TNFRSF1B, MLH1, CXCR2, HLA-DQA2, CD70, CASP8, BNIP3L, IGF2R, MAGEC2, NFKB2, TNFRSF11B, PTCD2, SPIB, LTBP1, NOD2, RICTOR, FAM124B, WNT2, TNFSF4, FZD8, A2M, ZEB2, CD80, STING1, IKBKB, TRIM21, FADD, CD276, MYC, PNOC, DUSP5, EPCAM, PDGFB, ABCF1, FPR1, ADAM12, IFNGR1, FCRL2, CEBPB, NFATC2, VCAM1, CD14, JAG2, IL11RA, ROCK1, GOT2, COL11A1, TNFAIP6, HDC, CLEC7A, HDAC5, ROBO4, EPM2AIP1, FCGRT, WNT11, APH1B, NECTIN1, COL5A1, IL18, CXCR6, TLR4, HLA-A, MFNG, MAP3K7, PFKM, IFIH1, KIR3DL1, CST2, GLS, ZAP70, KIT, IL15, CCL21, ITGAX, IL6R, C5AR1, ITGAM, IFIT2, PIK3R1, NOTCH1, IFIT1, UBB, DAB2, MS4A6A, FGF9, CD209, PSMB9, CCR2, CDH2, LY96, B2M, BNIP3, TAP1, HMGB1, CTNNB1, LILRA5, SYK, RPL23, CRABP2, UBE2T, FZD9, TWIST1, DPP4, SOX2, IL11, RAD51C, RASAL1, PSMB5, BBS1, CDKN2B, SOX10, PDZK1IP1, PF4, DKK1, PECAM1, FAP, CD2, NLRC5, JAK1, APC, CASP9, TPM1, CCL20, RPS6KB1, CD27, HCK, ISG15, WNT5B, ICAM2, IL2RA, CSF3R, G6PD, TBC1D10B, LAG3, NFKBIE, CXCL1, JAG1, CTSW, TNFSF8, CSF2, APLNR, EIF2B4, PSMB10, C2, WNT10A, PLA1A, CBLC, TWIST2, HLA-DQA1, VCAN, DIPK2B, NCAM1, IRF5, ITGB3, PDK1, SELL, VSIR, TDO2, STC1, HLA-F, CDH1, DUSP1, BAD, GZMA, BRIP1, ANGPT1, CLEC14A, TNFSF9, EDN1, IL1R2, HLA-B, EGFR, GPR160, BCL6B, TLR9, CENPF, PVRIG, CPA3, CASP3, IL12RB2, FCAR, E2F3, IL7R, STAT1, CCL2, C5, GBP4, TNFRSF8, PIK3R2, MKI67, TLR3, TBX21, IFNGR2, DEPTOR, CCL4, SMAD5, BAMBI, BBC3, HLA-DRB5, HERC6, MSH6, NCR1, CCL14, CXCL16, OAZ1, PRKAA2, CCL5, VTCN1, DTX4, CYBB, CDH11, TNFRSF4, CCNE1, HEY1, LDHB, APOL6, ELOB, MFGE8, TGFB2, TFRC, TMEM140, CDKN2A, PARP4, GZMB, SLC1A5, RAD50, CD74, CD38, TNFRSF11A, CD48, BIRC3, CES3, ERCC3, SLC16A1, PDCD1, CCND3, REN, MLANA, SELP, NOTCH2, BRCA2, IER3, IRF1, ADORA2A, TCL1A, COL11A2, CXCL10, ENO1, TAF3, RPL7A, CLEC4E, RUNX3, CD58, RB1, MS4A1, COL6A3, CSF1R, TNFSF12, PROM1, HAVCR2, IL33

Column: mmc4.xlsx-Sheet1-Unnamed_0
Genes (81): CSF1, IL15RA, CCL19, IL33, IL22RA1, CXCL10, IL17A, CXCL5, TSLP, SULT1A1, FGF5, CD244, IL5, FGF19, IL20, CXCL6, CXCL1, CCL2, IL10, IL17C, MMP1, SIRT2, IL10RB, STAMBP, DNER, CD5, CCL25, LIF, CXCL8, NRTN, CXCL9, IL18, TNFRSF11B, LIFR, TNFSF11, CCL28, CCL4, GDNF, CX3CL1, SLAMF1, IL10RA, TNFSF10, IL6, FGF23, CD6, TNFRSF9, CASP8, CD40, CXCL11, OSM, IL2RB, KITLG, VEGFA, IL18R1, CD274, S100A12, TNFSF14, CCL3, CCL11, IL13, CST5, TNF, AXIN1, ADA, TNFSF12, HGF, LTA, IL24, CDCP1, IL7, MMP10, IL20RA, CCL7, IL2, IL4, CCL20, CD8A, IL12B, FGF21, CCL23, ARTN

Column: mmc5.xlsx-Sheet1-Tumor-Intrinsic_Factors
Genes (152): HNF1A, GZMB, VCAM1, RAD51, FADD, RUNX3, CCL19, HDAC3, ICAM2, IFT70A, CSF2RB, PECAM1, EIF5AL1, RNLS, FYN, IRF4, WDR76, ZEB2, APOE, SIGLEC1, CD3D, CCL21, SFXN1, BLM, MSH2, POLD1, LIF, IDO1, ICAM3, ITGAX, MICB, BRIP1, ITGA4, SMAP1, ZEB1, TYMS, HRAS, BIRC3, NID2, ITGA6, ITGAM, TNKS, CD36, FASLG, GZMK, API5, FANCA, TP53, SELE, CCNO, ENTPD1, MSH6, ATM, MFGE8, PROM1, APOL6, BAD, PMS2, DPP4, CDH2, EGR1, BRCA2, ARID1A, CTSW, MGMT, UBB, DNMT1, ITGB2, THY1, BNIP3, BRD3, HDAC4, H2AX, PTPRC, BCL2L1, ITGAE, ULBP2, IFITM1, CD163, PIK3CD, COL6A3, CXCL1, TNFRSF10B, DDB2, TNFRSF10C, CD47, BRCA1, RAD51C, FCGR2A, GIMAP6, GZMA, SNAI1, HDAC11, CD44, LCK, ICAM1, CDH5, ITGA2, RAD50, TGFB1, BRD4, ARG2, SAMD9, BCL2, GZMH, EPM2AIP1, NT5E, GPR160, CDH11, TNFRSF10D, BAX, SREBF1, CEACAM3, TWIST1, HMGA1, KIT, NBN, HELLS, ITGB3, MAP3K12, ITGA1, CTAG1B, ARG1, IL10RA, BID, CDH1, RORC, HDAC5, NFATC2, CDKN1A, BIRC5, GIMAP4, MS4A6A, TCF3, NEIL1, BNIP3L, CD247, CD5, PARP4, TNFSF10, MLH1, PIK3R5, ITGAL, SAMSN1, FAS, TDO2, COL5A1, EPCAM, PRKX, PIK3CG, IRF5, UBE2T

Column: mmc5.xlsx-Sheet1-Immunometabolism
Genes (101): CCL22, RPTOR, IL6, ENO1, GLUL, SLC11A1, CD300A, COXFA4L2, LDHA, STING1, CD2, ARNT2, TBXAS1, IL12RB2, ADM, TPI1, CD70, ICAM1, CX3CL1, PRKCA, CD5, HK2, SLC16A1, GLS, EOMES, MX1, OAS2, IL1B, RICTOR, FBP1, IL18R1, SLC7A5, LDHB, EGR1, IFI6, GOT1, FAS, PPARG, PFKFB3, TGFB2, GOT2, IFI27, HIF1A, GLUD1, ITGA1, BCAT1, F2RL1, RPS6KB1, HK1, CSF3R, LCK, BATF3, PFKM, IDO1, IL1A, PTCD2, SREBF1, IL33, IRF9, PKM, PIK3CA, SGK1, ANGPTL4, CD274, PPARGC1B, IL2, CD3E, PIK3R1, OAS1, ISG15, KRAS, PRR5, CXCL1, AKT1, MTOR, ALDOA, IFIT3, TAF3, PDK1, HRAS, SRP54, PIK3R2, STAT2, PC, DEPTOR, IL4, SLC2A1, DPP4, PTEN, IRF4, MYC, AQP9, EIF4EBP1, VHL, PCK2, ALDOC, CD1C, FUT4, SLC1A5, CTLA4, RPL23

Column: mmc5.xlsx-Sheet1-Common_Signaling_Pathways
Genes (162): STING1, RIPK3, ERBB2, MFNG, BMP2, TGFBR1, WNT5A, BAD, IL4, IL33, KIT, DTX4, DLL1, NFKB2, RBL2, ITGB8, DLL4, FZD9, DUSP5, RPS6KB1, BCL6B, MET, RIPK2, PRKAA2, IL2, ANGPT1, EGF, RASAL1, STAT3, CTNNB1, GOT1, AXIN1, MAP3K5, IL6, INHBA, APC, EIF2B4, TRAF1, TCF3, NF1, WNT3A, SHC2, SMAD5, IKBKG, WNT7B, GMIP, RASGRF1, DKK1, BCL2, GOT2, COL11A1, GPC4, BCL2L1, IHH, HIF1A, SOCS1, APLNR, HK2, LDHA, SFRP4, PFKM, FOSL1, PTEN, PIK3CA, VEGFA, PIK3R2, AKT1, PIK3R1, CDKN2B, ESR1, MAP3K7, NOTCH1, GNG4, MYC, NOTCH2, LDHB, PIK3CG, CSF3R, GAS1, IL1B, FASLG, PIK3CD, RELB, LAMC2, TGFB3, TGFB2, WNT11, NFKBIA, JAG2, PLA2G2A, MAP3K8, HNF1A, LTBP1, PRKX, SOX11, CCL22, TNF, IL1RN, BAX, WNT2B, PDGFA, FGF13, MAPK10, COMP, MAML2, PIK3R5, DUSP2, BAMBI, TGFB1, KAT2B, SFRP1, PKM, WNT5B, IL1A, IL10, GPSM3, KRAS, ID4, RELN, APH1B, PTPN11, PFKFB3, IL2RA, NFKB1, WNT10A, WNT4, SOX2, HRAS, LAMA1, FGF9, IKBKB, NRAS, RELA, NOS2, ICAM1, HES1, BATF3, ENO1, IL2RB, THBS1, ACVR1C, FZD8, MMP7, EGFR, CHUK, RIPK1, GLI1, NGFR, COL4A5, PRKACB, PLA1A, COL11A2, CSF1R, DUSP1, ROCK1, BBC3, GLS, SLC16A1, TRIM21, NFKBIE, WNT2, TGFBR2

Column: mmc5.xlsx-Sheet1-GSE23321_CD8_STEM_CELL_MEMORY_VS_NAIVE_CD8_TCELL_UP
Genes (188): KLF10, ITPKA, UBE2E3, CTXN1, CENPV, TBX6, WDR33, ZBTB21, PAPPA2, CAPRIN1, MCAT, ENO1, KCNC2, ZNF326, SURF4, FUT3, RBM8A, PHF6, NOL7, CD81, MCOLN2, HDAC2, NFAT5, SRSF10, ODR4, RELB, PIGW, SDAD1, MRPL20, RTCB, NANP, MED9, NOL10, PYCR1, TMA16, STRAP, ARL8B, SHC4, ZNF79, SELENOS, NUCLEOLIN, SCML2, ZNF614, NFIL3, RNPS1, FAM107B, TIMM17A, SERPINB13, MED19, ABCF3, PRDX4, GRIN2C, S1PR2, COX20, YIF1A, MRPL37, PKIA, LETM1, SLC35B1, SLC17A5, CACNA1A, HMGCS1, AGFG1, FASTKD5, NCS1, NFYA, SNAPC1, RRS1, SELENOT, CCDC85A, MRPL32, NUP160, RPIA, RCC2, PPM1G, MLF1, PELP1, NUFIP1, RUNX3, SLX9, MT1G, USP16, TOMM34, IL17RC, RAB30, NAA25, OGFOD1, RC3H1, DYNLT3, NSMF, NDUFAB1, ERICH1, TTLL4, DESI2, CHMP4B, OR7A5, RLIG1, PDIA5, MIMS1, GCN1, VPS37A, PHACTR1, BICDL1, TP73, SF3B5, ANKHD1, TRMT6, SETD9, EIF4H, TNPO2, PSMD2, IL4R, YBX1, GNL2, IRAK2, MIX23, DDX19A, SREBF1, VPS72, PDCD11, HNRNPA1, RGS16, DDX27, NDUFAF3, GCNA, STAT4, RHOB, CSNK2A1, MSMO1, HSPH1, TMEM208, EI24, DPM1, MRAP, C12orf43, PTPMT1, DNTTIP2, MRPS7, FCER2, SDHB, THOP1, PRKDC, HSD17B12, STX11, PARL, SLC71A1, POLR1A, EXTL2, CCT6A, ZNF135, FDX1, MOCS3, STX6, GPN2, TOP1MT, THRB, HJV, NOL6, DNM1L, AFG3L2, ADNP2, C4BPB, B4GALT2, CD226, LMBR1, EIF4A1, ATL2, CKS2, RCN1, USP37, MPLKIP, PPP4R2, HS6ST1, FARSA, ALCAM, RBM17, DDAH1, TNFRSF1B, LAS1L, PANX1, MTHFD1L, ECD, MAST2, TNFAIP3, IKBIP, SLC28A2, SUCO, KDM5B

Column: mmc5.xlsx-Sheet1-GOLDRATH_naive_vs_memoryCD8_DN
Genes (199): PLSCR1, MGST3, TKTL1, TNFRSF1B, CAPN2, EMP1, FGL2, LPGAT1, CCR2, SLC35E4, LDAF1, PRF1, AHNAK, SOS2, GABARAPL2, CCND3, NOTCH4, ANXA2, NRP1, EI24, CYBB, PLCD1, CST7, PTPN13, ACOT7, PLAT, GOLM1, CCR5, PRKCA, GCAT, TUSC2, ODC1, ST3GAL6, LGALS1, CAPG, GZMA, SLC66A3, VMP1, BHLHE40, CPNE3, MYADM, HCFC1R1, EVI2A, CLDND1, UNC119B, N4BP1, TSPAN4, ENPP1, DBNDD2, SEMA4F, PRSS12, IL10RB, LGALS3, PIP4P2, SLC25A53, SEMA4A, CASP4, PLP2, IER3, POU6F1, CASP1, MAP3K8, ATF6, SOAT2, GZMB, TXNDC5, GCLM, ABHD5, ANKH, MAPK12, ART3, PALD1, AIF1, CTSW, ITM2C, ARL6, SOCS2, CYP4V2, TMEM141, SKAP2, PPP3CC, MDFIC, HSD17B11, RNASE4, IL15, ECI1, PGLYRP1, PLEKHA5, CCL4, SSX2IP, GGH, CHCHD7, CIPC, CTNNA1, SNX10, FASLG, LIMD1, CRTAM, DSTN, S100A6, STX7, F2R, KLRG1, SMYD1, EOMES, PBX3, KRTCAP2, ANTXR2, GPC1, MYL1, NCKAP1, KLHL7, ACY1, ASAH1, TRAF3IP2, GZMK, SAMHD1, DAPK2, FHIT, DNAJC5, YJU2B, MYO1F, BCL2L2, LITAF, EEA1, RPGR, GLRX, MED10, MS4A1, DOCK5, GOLIM4, CD22, TK1, S100A4, KCTD12, CXCR3, GPHN, FCGR2B, IL15RA, STARD10, GZMM, RASA4, PTPN22, GSTO1, S100A10, RNF138, BCL2A1, FCGRT, CYFIP1, ELL2, ITGAX, OSTF1, CD160, IL18RAP, DENND5A, HIP1R, MAPRE2, ST3GAL4, PRDM1, AQP9, TRAF1, DENND4C, BAG3, CRYBG1, PLEKHB2, IFITM10, MCOLN2, ABCB1, RECK, NBEAL2, CYB5R4, VKORC1, PLBD1, ITGB1, ANXA1, ERRFI1, RAB3D, KLRK1, IRF8, CCL5, TMEM37, SERPINB9, EYA4, KLRC1, POLR1B, IFNG, S100A13, LPIN1, GK, CISH, CD44, IL18R1, ID2, KCNJ8, PGAM1, CHPT1, GATA3, SERPINB6, PHF13

Column: mmc5.xlsx-Sheet1-GSE10239_NAIVE_VS_MEMORY_CD8_TCELL_DN
Genes (195): BBOF1, ATXN1, ZNF646, CENPN, EPS8L3, NRP1, PFDN5, CYTH4, SNX10, NDUFA7, SEC61G, HACD4, TAF12, THY1, URM1, CD3G, S100A13, NPR1, KLHL11, MDFIC, POGK, R3HDM2, MYCBPAP, S100A10, RHBDF2, CIMIP1, SCLY, ARL4D, ADAM33, CRB1, ARPP19, FAH, EIF2AK2, COX20, EHBP1L1, FOXO4, KLF1, NEDD8, TMEM239, ATP5MC2, CASP1, HLA-A, P2RY12, MLPH, DYNLRB1, BTF3, TTLL7, GFOD1, ZNF865, PLA2G12A, NTRK2, GSTT1, DTD2, TIPIN, VAX2, PTBP1, TSPAN12, UBE2N, DSC3, CD68, S100A11, ACSBG1, SUB1, PLCD1, DNAJC15, NRXN2, OMP, MAX, ANXA9, ID2, CCR5, AKT1S1, SEPTIN2, MAPRE2, SPI1, GIP, CRIP1, TMEM89, SDCBP2, APIP, ZFPM1, PLAAT3, IL1RAPL2, GRAP, COL5A1, SUSD5, ZBTB39, RGS3, NFKB2, LYPD5, DACH1, UST, YES1, GTSE1, SLAMF7, RAMAC, PPP4R3A, INHBB, SPAG7, TAFA3, WNT16, RPL11, TEX35, CNTFR, KGD4, UBL7, AP2A1, SOX15, ZDHHC22, DBNDD2, OPN4, CCDC106, TSLIG1, ANKRD49, GOT1L1, ACOT7, ZNF444, RIBC2, PER3, GJD2, MROH2A, JAM2, SERPINA12, IFNG, ICOSLG, COX6C, OLR1, MB21D2, GMFG, CRTAM, RPL38, CD244, SHISA3, GRID2, DOK4, NCALD, RPS10, OXT, COMMD6, KLRK1, BEST1, IL18R1, KIFC3, FREY1, RPL32, CHRM4, SP110, COL27A1, RPL37, RPTN, CCR3, SLC18A3, SNRPD1, NPPA, RPL17, FKBP2, CD84, IKZF3, POMP, GORASP1, PLCB2, MRPL20, LAMTOR2, TRPM6, PTPN13, C4orf36, UQCR10, CD248, TFR2, RAP1GAP, TCF7L1, S100A5, SCHIP1, PPFIA4, SLC35G6, RGS1, SMPDL3B, TPRN, FRYL, CLEC16A, SLC34A1, HNRNPAB, PHACTR3, CMC1, ATP5MG, MPST, AHDC1, FCGR2B, ENTPD1, SELP, NDUFS5, PRDM14, RHOC, ABCB10, FAM170A

Column: mmc5.xlsx-Sheet1-GSE20754_WT_VS_TCF1_KO_MEMORY_CD8_TCELL_UP
Genes (199): KLF6, CAMLG, SLC7A1, GNMT, OVGP1, YJU2, RNF24, SLC7A5, C3AR1, ATP6V1C1, TNFAIP3, BASP1, IER5, ASB1, ARF4, LZTS3, ATF5, CFL2, IL1A, KLHL26, THUMPD1, GNA13, PIM3, RAB20, LAMTOR3, FRS2, ST3GAL1, FURIN, MAFK, ADAM17, MAIP1, SLC30A4, PAIP2, ARID5A, ZEB1, DUSP11, SGSM3, RASSF8, C18orf21, PTPN2, PDGFB, ADNP2, MLLT6, COQ10B, CCDC86, SMG5, CRTC2, HSPA1A, ADPRS, KMT2D, SQSTM1, KMT5B, GLIPR1, NOAZFP, MMP12, TBC1D12, TOM1, SAMD4A, YTHDC1, POGK, SUPT4H1, SERTAD1, TXNRD3, CSTB, NFE2L2, AFF4, PHLDB1, C3orf38, PPM1B, CD164L2, ATF3, CLDN12, KCMF1, HLA-B, UBE2D3, RTN4, DENR, CKAP4, NDFIP2, BIRC3, GADD45B, CD44, BTG3, ZBTB39, CCNL1, MAP1LC3A, YPEL5, RPS19BP1, KLF7, ZBTB21, DUSP1, ICAM1, NR4A1, ZNF830, SYCE3, ABT1, ARHGEF3, SRC, MAPKAPK3, THAP6, PTX3, FGF18, NAT14, ETF1, BCL2L11, ZNF436, EAF2, TMEM43, LCAT, CD40, SPRTN, ZBTB2, PPP1R13B, EXTL3, EGR2, ANXA5, RELB, ADM, PTCD1, MRPS30, FAM181A, RAB1A, SMAD4, IRS2, ETS2, DLGAP4, SOWAHC, TMEM256, EPHA2, SHOC2, JAM2, ATOX1, FOXJ3, AARS1, ABL2, PIP4K2C, DPH2, UBE2B, ANXA3, CHTOP, RPF1, TACC2, ZFPL1, KLF16, VPS37B, MARCHF5, TIMM10, SURF6, ERCC1, NFKBIB, TNIP1, WBP2, DUSP3, AMY2A, SACK1H, CSRNP1, ZNF622, FNDC3A, PIK3R5, ZNF597, RAB13, TLK2, XPOT, NR4A3, BDP1, BLOC1S4, HBS1L, MED26, MEX3C, GTPBP4, PDRG1, SWAP70, ARPC5L, PPP1R15A, PPP1R10, VAMP2, MAP4K4, AMHR2, ZNF546, MOAP1, ALG11, AMZ2, MRPL32, IL2, NDRG1, HNRNPDL, BCL2L1, TAX1BP1, MAFF, CDIP1, HS6ST1, PSMD8, CEBPG, HSPA1B, NOCT, CWC25, CHD2, RHOF, WDR70

Column: mmc5.xlsx-Sheet1-GSE22886_NAIVE_CD8_TCELL_VS_MEMORY_TCELL_DN
Genes (198): DSCC1, PACSIN2, SEC31A, PPP4R3A, MUC2, KIFBP, EXOSC1, ICA1, ARID5B, MAGEH1, LILRB5, AR, TIAM1, HNRNPA1, LRIG1, ADGRE1, PDS5A, DSTN, NETO2, WDR76, ST8SIA1, CAB39, ANP32E, CD52, USP10, TSPAN5, FBXL8, TAF15, TLK1, AP3M2, CTNNB1, ICOS, UPF3A, GPR25, IL1R1, CCR4, EIF4G2, ASPHD1, APP, HIF1AN, GTPBP3, ORC2, PGRMC1, CAPZB, MTM1, AP2B1, CSGALNACT1, EID1, BAMBI, PHTF2, ATP11A, ALCAM, PLP2, S100A4, RAP1A, ADD3, SARDH, ELK3, RAD23B, ANKRD55, CD40LG, PTBP1, CD44, TAGLN2, DENND2A, TECPR2, FAM117A, TRAM1, CD4, CCR10, PIGC, EDEM1, FBXO34, INPP4B, MINDY1, HECA, CBFB, RBL1, CHN1, CDC5L, MMP15, ABR, TRA2A, TMX4, BCAP29, UFM1, AGFG2, LPAR6, SQOR, NPDC1, ATP8B2, EPB41L2, SESN1, CRIP1, CASP2, ATP1A1, TRAPPC3, GOLPH3, PTGER2, TUFT1, CAST, SNX15, HNRNPA0, MDFIC, TNFRSF4, TRADD, SUSD6, DEK, CRKL, SEPTIN9, ACVR1, TBCCD1, CMPK1, GPR183, GOLGA7, TRIB2, IL6R, PRNP, MFGE8, CBR3, BIRC3, NFYC, EVI2B, MFHAS1, RASGRP1, IFNAR2, CBLL1, EPHA4, RAB14, PEX13, CRIP2, DCAF17, IL4R, ITM2B, CREBL2, TRIM25, FAS, SAMSN1, CCND2, BLVRA, GSR, CDKN1B, CHST7, TNFSF10, FUT7, CALM1, FLI1, USP3, CTSB, TNFRSF25, SLAMF1, ELOVL5, SFMBT1, GATAD2A, ACP5, PBXIP1, TIMP1, TMOD3, HIVEP2, RNASET2, ACAP2, GATA3, TMEM123, EIF4EBP2, CD5, REEP4, ZC2HC1A, AHR, ZFP36L1, CAPG, SYNE3, DAZAP1, FHL1, AQP3, AKT2, CCDC47, ERH, VPS33A, XRCC6, CYLD, MAP3K1, AFAP1, TPMT, DEGS1, PPP3CA, GLOD4, NEFL, PIM2, LIMS1, KCNC4, STK24, LDHA, ACAT2, CORO1B, TNKS2, PRR14L, TMBIM6, ETS1

Column: mmc5.xlsx-Sheet1-GSE23321_CD8_STEM_CELL_MEMORY_VS_EFFECTOR_MEMORY_CD8_TCELL_UP
Genes (196): FANCI, MTF2, PPARA, TOM1, MPRIP, ELMO1, PSMF1, SERPINB3, ADCY2, EPS8, TADA2A, CCDC85B, HERC3, MAL, NUTF2, BRMS1, SELENOW, F8, CTR9, AK4, LARP4B, OARD1, CAPN7, KATNA1, TBL1X, ABCF1, GIGYF2, KLHL18, IL10RA, TMF1, MSR1, CPNE1, MGRN1, RBM14, ZNF92, TWIST1, BRD4, PPIA, GRB2, SUPT4H1, GNG12, SNAP25, POLE, DOC2A, MAPRE3, GOSR2, UGCG, H4C9, CGRRF1, GRK3, KLF6, GTF2A1, FAM161A, METTL3, MT1B, GALR2, PEX14, PLXNC1, TUFM, MOXD1, PSMD7, TM7SF2, SMNDC1, ALDH9A1, USP13, TULP2, EPHX2, EYA2, CASP4, EXOC3, TMEM97, IFT70A, IFNGR1, CAMKK2, TCFL5, PPP3CA, NPEPPS, ATOX1, UFD1, LYST, TRAF4, BMP2, APBB3, LRRC32, MAGEA4, RNF13, NAT9, KIAA0753, GALNT1, MSL3, SNN, NFATC2IP, NFIL3, ST8SIA1, FARSA, CD5, MX2, P2RX4, MARCKS, GAK, SRGN, CD40, RAB4A, BRD3, PER2, IFIT5, NUP50, AJAP1, GPR6, ATP10D, TTC22, ABCC1, CLIC5, PIK3CD, EBP, PTPN7, KAT6B, ANXA7, ODF1, DBN1, S1PR2, ADAM21, SHB, BCL2A1, PLAGL2, PDE8A, NRF1, SLC18A2, INTS3, SPEN, CACNB4, H2AC17, GPR18, PTPRM, UHRF2, BAG2, VPS13A, MMP10, CEP43, SNCA, COL21A1, GHR, PLA2G15, ZNF423, CST7, TAF11, IPO5, SPA17, CNKSR2, HAUS3, UPF1, BBC3, HAL, ARHGEF9, CLPTM1, TRRAP, AFP, PSMD13, CHST2, PGD, RWDD2A, DNAH3, COX10, KBTBD2, RCE1, H3C11, CHUK, MAPK1, ADO, ZNF428, SEC24A, COL4A5, CPVL, KAT5, ZNF202, KDM3B, KITLG, CDC42EP2, CD28, SLC35D1, ALG3, CDC25B, GPR50, LRRN3, TXNDC9, HSPA6, PROM1, PTPN12, ACADM, NUDC, CNTN1, RAB32, TBC1D1, ATRX, GYG1, PEX3

Column: mmc5.xlsx-Sheet1-GSE23321_CENTRAL_VS_EFFECTOR_MEMORY_CD8_TCELL_UP
Genes (199): NDUFA12, TLNRD1, PLEC, ZNF207, RNF135, MMP10, SESN3, HOXB4, GRN, ACAT2, KIAA0319L, NRP1, ANXA3, METTL6, LHCGR, RAB43, EDEM1, ANGPTL2, TBX6, TBC1D14, ABCG1, PCDHA12, CD81, ARHGEF12, ALS2, LCLAT1, FEM1B, ANO10, PTPN9, SLC35B2, FLNB, SRGN, AHR, PAFAH1B2, AXL, UBE2Z, TTF1, PSMB8, FGD1, TRH, TRIP6, SLC16A3, TTN, PTGER2, RSRP1, BCL3, LRRC49, SF3A1, CCNG2, CYFIP1, RBM38, KCNJ2, TMEM268, SNX9, MAF, TRIP12, TMEM68, RASA2, NUDT22, GCC1, NAB2, C7orf25, SPSB1, LRBA, EIF2AK2, DNAJB1, ARSI, KDM5C, SCAF11, SOX18, CCDC117, SLC22A23, MMD, TIMP2, TSPAN7, NPY2R, NEK6, CEBPA, RBKS, CD300LD, CFAP91, CCNT1, NFIL3, PROP1, NFATC1, CDC50B, PANX1, MYO1C, REC8, HUNK, ADI1, MPP2, SLFN12L, TENT5C, MRPL3, SMG6, GRHL2, ITM2C, LIMA1, SLX9, RPS6KC1, TNFSF9, CADM4, TMEM131, CXCL16, CASP4, TMEM267, KIF13A, SLC38A2, FOLR1, RIPK2, CTDSP2, ST8SIA4, N4BP3, PKM, IER5L, GNA12, PMVK, DLX3, TGM2, CST7, SLC7A3, TTC39C, CPOX, ESCO1, EHD2, CASP3, IL10, SAFB2, SUSD2, LUC7L3, TGIF2, RNF41, SND1, TNFRSF1B, PEAR1, GIMAP7, RILPL2, ROCK1, CD83, MST1, ITGAE, FANCC, CASP1, LDLRAD4, MTM1, KIF5B, BGN, RAB20, MGMT, AOPEP, PTMS, MRPS6, SCAF4, CDS2, MCUB, TLR4, FHDC1, EDEM2, RWDD2B, MTF1, SYNGR2, RNF19B, LAG3, CACNB1, CXCR5, HGD, SLC7A10, TUSC2, CDC5L, ENDOD1, HAUS3, PTPN11, CBX6, PLEKHO2, KHDC1L, PPTC7, ZNF436, TBXA2R, BTG3, JMJD6, PALLD, POGLUT2, SESN2, ABCB1, NPC1, SDCBP2, TBL1XR1, TRAF1, ANKRD33B, SLPI, TM9SF3, KCTD5, FOXC1, THBD, GPM6B, SRC, PASK, HEY1

Column: mmc5.xlsx-Sheet1-GSE32423_MEMORY_VS_NAIVE_CD8_TCELL_UP
Genes (200): CRMP1, RUNDC3A, CIMIP2C, CYP4A11, PGLYRP1, CRLF2, EPHA8, GSTT1, NFIL3, NIBAN3, CPNE2, FASLG, KIF5C, ART3, BARHL1, NT5E, ACKR1, GCAT, MARCHF10, CXCR3, SBF2, NACC2, ANKH, KIF17, CAPG, NXPH3, CA12, TRPC5, CFH, MACROD1, GIMAP7, TMBIM1, YBX3, SP7, ST14, RPP21, AZIN2, SLC25A22, LHPP, LSR, DNAJA4, RHOB, DAO, NCF4, FGF22, DENND5A, SHD, OSTF1, GLMP, ENPP1, TRIM2, REG4, C10orf120, LAMC2, TAL2, SERF1A, TMPRSS13, FBXW8, HLA-A, MEPE, ERRFI1, CD200R1L, NTRK2, NRG1, SPINT2, EFNA1, CHIC1, RUNX2, PCTP, PITX3, ZDHHC2, PTPDC1, TSPAN31, PDE8A, DIRAS1, CDH1, CSDC2, PIEZO1, TGDS, HPS1, ECSIT, HOPX, FAM161A, DPEP3, PUM3, TTC39A, MYL4, NAAA, FBLN5, BCL2L14, ARSB, SPAG16, GM2A, CCL5, RGS1, TBKBP1, KIAA0040, CFAP276, LEP, ARHGEF28, ASNS, MSC, PPM1J, ABHD14A, CCKBR, GRAP, KCTD17, CSTPP1, TASL, CIMIP4, CTLA4, AIG1, DPYSL4, LGALS1, SOAT2, VKORC1, TRAF1, ROGDI, ANKS4B, BCL2A1, NXPH4, SPRY2, NUAK2, ACOT7, PGBD1, PRKCZ, PRSS41, ATF3, LHX1, RHOBTB1, RHCG, TBX21, FAT1, ACSBG1, INPPL1, GPR183, ASAP2, SEC16B, PMP2, TNFRSF25, PLAT, PALMD, PRKCE, AGAP1, CA11, NEFH, CAMK2N1, PGLS, MAP3K5, CLDN12, IGSF23, CEBPB, IFNG, ANKZF1, TERB2, PRDM1, NECTIN2, OR51B4, SAMHD1, RGL3, GPC1, KCNK6, SDF2, ADAP1, RRAD, FITM1, PRSS12, CXCR5, ZNF175, PSORS1C2, TMC8, ANXA2, THBS4, MRI1, BANK1, CASP1, DDR1, CORO7, LRR1, PSEN2, PTPN13, CD86, GUCY2D, IFITM10, HOXB7, TMEM89, ADARB1, DNAJC4, CIMIP5, S100A6, AHNAK, CHST11, SNX8, ST8SIA5, BMPR1A, ECI1, GSAP, SERPINB6, CLSTN1, PLEKHM3

Column: mmc5.xlsx-Sheet1-GSE9650_EXHAUSTED_VS_MEMORY_CD8_TCELL_DN
Genes (200): CLP1, ETS1, PIGU, HPCAL1, PIGX, GOLM1, ARL4C, LDAH, SMARCA2, XRCC5, SNIP1, CD44, NGDN, SNRNP40, NUDCD3, SPTLC1, SWI5, PRKCB, RNASEH2A, NHERF1, ITPA, ACP5, TLE4, GLO1, YIF1A, GALNT10, PLAC8, ORC5, NSG2, CCND3, PLP2, NUDT16L1, APEX1, CUX1, IL18RAP, IL18R1, VMA22, CCNDBP1, GNPAT, KCNN4, ITGB2, PFKP, UBALD2, KLRD1, NSMCE1, KLK8, API5, TMEM222, VPS25, HEXA, PIK3CD, EXOSC7, MBP, CCT6A, SUCLG1, ARMC1, ITGB7, TOB1, ICAM2, GM2A, FAM89B, PRPSAP1, CHP1, KCNJ8, WDR43, ADRB2, UFC1, KLRK1, VAV1, EIF1, POLDIP2, IQGAP2, TM9SF2, ARL6IP5, RABAC1, FBL, ANAPC16, TAF11, RERE, RHOA, C18orf32, SEMA4A, PIP4P2, HADHB, KLRC1, KLF6, IFITM10, OAZ1, FAM117A, SLC1A5, FCGR2B, CCT8, ANTKMT, DERL2, SETD4, ENTPD4, BCL2, SAE1, C8orf33, IL17RA, SRPK1, ST8SIA1, DYM, OR2H2, PSMD13, COPS5, MAT2A, ITIH4, MRPL37, EEIG1, MOGS, ATP6V1H, DGKA, STK38, CCT4, ITGAL, AXIN1, USP24, ELOVL5, PDK1, BLVRA, ANXA5, SS18, SGK1, AURKAIP1, EIF2S1, ANAPC5, IFRD2, HMCES, BNIP3L, ADCY7, STK16, DUSP1, IL6R, SACM1L, ANXA1, ABLIM1, NDUFA9, PACS1, CALU, GRAMD2B, SLCO3A1, PARK7, MRPL50, AP3M1, SLC25A51, IMPDH2, GPC1, SATB1, ADD1, ITGAX, TWF2, TTC7B, IKBKE, FARSB, RNPS1, MACIR, GALNT11, CCR2, TDRP, EIF3B, WDR13, EBNA1BP2, YIPF1, ELAVL1, CDC37, PIK3R1, TSPAN31, TUBB, SRI, FAM107B, RPN1, ACSS1, ZFP36, LEF1, RABGGTA, MAP1LC3B, ASS1, SMU1, FOS, DNAJC7, LDHA, RREB1, YES1, TAGLN2, SELL, TRAM1, PWP1, ANXA6, PITPNC1, IRF2BP1, EYA2, LYSMD1, SELENOH, LARP1, IL7R, KCTD10, MIEN1, SARAF, GABARAPL2

Column: mmc5.xlsx-Sheet1-gattinoni_TSCM_vs_TN
Genes (93): LRIG1, EOMES, MYBL1, SLAMF1, PELO, TBX21, GZMA, SYT11, FAS, ITGB1, YARS1, JOSD1, PRDM1, WEE1, NCAPH, TENT5C, LAG3, GPR183, SLC27A2, MCOLN3, CD58, GPR15, KLF6, KLRB1, MAP3K5, IRF4, FOSL2, MCOLN2, SMAD3, ANK3, HEATR9, METRNL, CLIC1, GZMK, MAP3K1, ST8SIA1, EDARADD, IL2RB, CCR4, TARP, HAVCR1, GPRIN3, MYO1F, F2R, SH2D2A, ANXA2, C1orf21, KLRG1, CCL5, ARID5B, PTGER2, SLAMF7, DUSP4, USP46, GBP5, IGSF9B, THBS1, SESN3, SRGN, STOM, KLRD1, NETO2, ARAP2, RGS2, PHACTR2, TGFBR3, DUSP10, ATXN1, CLDND1, CHN1, PYHIN1, ZEB2, CDH1, CST7, PTPRJ, PIEZO1, TIGIT, TNFAIP3, TPRG1, ST6GALNAC2, MICAL2, PTPRM, EPHA4, TNIP3, NBEAL2, SYNE2, PLXND1, NIBAN1, ENTPD1, AHNAK, PRR5L, TSPAN18, CWH43

Column: mmc5.xlsx-Sheet1-gattinoni_TSCM_vs_TEM
Genes (91): CDH1, MAP3K1, GIPC3, CERS6, NELL2, HAVCR1, KCNQ1, FAAH2, SORBS3, ZC3H12D, GJB6, STXBP1, NREP, IL6ST, SPTBN1, MINDY1, MCOLN3, OCM, MICU3, TSHZ2, TCEA3, METAP1D, BMERB1, PTK2, KRT72, CRTC3, SESN3, MYO15B, ACTN1, PPFIBP2, TIMD4, SLC22A17, DSC1, FCER1G, RBM11, SERPINF1, LEF1, LDHB, ARHGEF11, CHMP7, MYB, FAM117B, IL4R, GPR15, IGSF9B, NRCAM, GPA33, OCM2, UBE2E2, APP, SLC16A10, ZSWIM1, RIC3, CARMIL1, FCGBP, LMO7, LGMN, LDLRAP1, KRT73, ADPRM, BEND5, TESPA1, SDK2, SULT1B1, NBEA, FLNB, SELL, GCNT4, KCTD12, ZBTB18, LRRN1, NOG, WNT7A, EPHX2, AK5, GAL3ST4, APBA2, CEP68, CDCA7L, PELI1, PKIA, TAF4B, CCNE1, VIPR1, SELP, BCL9, TPST1, EDAR, MAL, GCSAM, BZW2
